Paper: PMC9418310
Source: Rummagene, which extracts columns of genes from supplementary tables. Genes are given as human symbols even where the study used another organism, and not in the table's order.

Column: 41598_2022_Article_18799.nxml--Genes
Caption: be involved in lipogenesis and insulin sensitivity was quantified using real-time qPCR analyses. Table **2**  Primer sequences used for real-time PCR amplifications of studied genesStudied genesACACAACLYADIPOQChREBP (MLXIPL)FASNGAPDHGCKRG6PDLEPPPAR-γSCD1SDHASREBP-1c (SREBF1)SREBP-1aReference genePPIA
Genes (11): GCKR ACACA PPIA LEP SCD GAPDH SDHA ACLY FASN G6PD ADIPOQ
